Paper: PMC8597260
Source: Rummagene, which extracts columns of genes from supplementary tables. Genes are given as human symbols even where the study used another organism, and not in the table's order.

Column: 13148_2021_1191_MOESM1_ESM.xlsx-Sheet1-Unnamed_6
Caption: never smoking and current versus former smoking using four respective DNAm models: methylation at cg0557592**1**  Additional file 1. Supplementary Table 1 - LASSO model constituent CpGs, betas and gene symbol information
Genes (37): AHRR, ALPG, ATP9A, CNTNAP2, CPAMD8, CRTAM, CRTC1, CSRNP1, CTTN, F2RL3, GNAS, GNG12, GP5, GRM2, IGSF21, LEMD2, LGI1, LHX5, LINGO3, MEX3A, MOCS2, NDOR1, NRBP2, PDE11A, PODXL2, PRSS23, RABGAP1L, RAD51AP2, RARA, SLC2A6, SPTSSB, THADA, TMEM51, TPD52L2, TRAP1, TSHZ2, VARS1
